Paper: PMC8593654
Source: Rummagene, which extracts columns of genes from supplementary tables. Genes are given as human symbols even where the study used another organism, and not in the table's order.

Column: mmc1.docx-3-Concentration
Genes (5): C6, C5, C3, C2, C4A
